Source: Rummagene, which extracts columns of genes from supplementary tables. Genes are given as human symbols even where the study used another organism, and not in the table's order.

Genes (55): ADRB1 AMER1 ABL1 PTPN11 ABCA8 PTCH1 ARHGAP4 AR ARID2 ABCA13 AKT1 ARID4A ALOX12B ARMC5 APC ATP9B RAC1 ASXL1 PRKCI ARHGAP6 PTPRJ PRPF39 ACADSB ADAMTS6 AKT2 ALK ABCB1 ANKRA2 COA8 PRKN ABCC2 ADSS2 RAD51B ANKRD46 RAD50 ATIC PRKAR1A ARAF ALG9 RAD21 ARID1A ASH1L ANO1 APOL2 ARPC2 PURA ARID1B AK7 ARL6IP6 AKT3 RABGAP1L ATM PTEN RAD51 ACOT13
Column: Table_1.docx-0-Supplemental_Table_S1_Genecast_panel_gene_list
Caption: Click here for additional data file

Genes (54): ATR CBL AXL RAD51C CALD1 BRIP1 CAST REL BRCA1 C22orf23 RAF1 BCL2L1 CBFB C8orf34 BLM RAD52 RAD51D RHOT1 CALM2 BCOR CAB39 CALR C9orf72 RBM27 BTG1 RFC1 RICTOR RB1 BTK BARD1 RBM10 BRD4 C20orf96 AURKA AXIN1 CATSPERT B2M CARD11 BTF3 CBR3 CBR4 BAP1 BCL2 C5orf15 RIC1 BRS3 AURKB CASP8 BRAF BRCA2 RARA RAD54L ATRX RET
Column: Table_1.docx-0-Supplemental_Table_S1_Genecast_panel_gene_list_1
Caption: Click here for additional data file

Genes (55): CREBBP SDHB CHEK1 CDH1 CDKL3 CCND1 CDA ROS1 CDC25B CD274 RRM1 CPLANE1 CEP290 RNF19A CDK6 CDO1 CDKN1A CDKN1B RPA4 CHD1 CDKN2C RYR2 RUNX1 CCR4 CD40 CD79B CNOT8 RNF43 CD79A RPTOR CDK12 CDKN2B CD74 SASH1 RRP1B CCND3 COL15A1 CHEK2 CDC73 CDK8 CNKSR3 CDKN2A CIC SDHC CCNE1 SDHA COX18 SDHD CEP120 CCND2 RIPK2 CRKL CEBPA CDK7 CDK4
Column: Table_1.docx-0-Supplemental_Table_S1_Genecast_panel_gene_list_2
Caption: Click here for additional data file

Genes (55): DAXX SHROOM3 CYP2D6 DICER1 DIS3 DPYD DOT1L DYNC2H1 CTNNB1 SLCO1B1 CYP19A1 SLC31A1 CYP2B6 CUL3 SLC7A8 SEL1L3 EPHA3 EGFR EPHA7 SIPA1L2 CYBA DNMT3A EPHB1 EP300 CRLF2 CYP2C19 CXCR4 DIAPH1 DDR2 SIMC1 SFXN4 DROSHA DHFR DBT EML4 SF3B1 EIF4G3 DEPDC5 SLC30A5 CYFIP1 SLC34A2 CTCF DOCK11 CSF3R DSCAM ERBB2 CYLD SETD2 SLC22A2 CYP2C8 EPHA5 CXCL8 SLCO1B3 SEMA3C CSF1R
Column: Table_1.docx-0-Supplemental_Table_S1_Genecast_panel_gene_list_3
Caption: Click here for additional data file

Genes (54): ESR1 SOD2 FANCG FGF16 SMO ERCC4 ERRFI1 FLT1 FANCA ERBB3 FANCI ERI1 FBXW7 FGFR4 SMAD2 ETV6 ERCC2 ERCC1 FGFR3 FLOT1 ERG SMAD4 FGFR1 FLCN SOCS1 EZH2 FGF3 FH SPOP SLIT1 SMARCB1 SMAD3 FANCD2 FGF4 FAS SOX2 FLT3 EXOSC8 SMARCA4 EWSR1 FAM149A SNX6 ETV1 SPC24 EZR SPEN F13A1 FAT1 FANCC SOX9 FGFR2 FGF19 FLT4 ERBB4
Column: Table_1.docx-0-Supplemental_Table_S1_Genecast_panel_gene_list_4
Caption: Click here for additional data file

Genes (55): HNRNPH1 GRIN2A SUGCT FUBP1 GANC FOLH1 HCAR2 HNF1A GATA2 GNA11 GSTP1 STK11 GLI1 GATA3 GNA13 H3-3A HAUS6 GPAT3 GALNT14 STMN1 STAG2 GATA1 SUFU FMO1 TAGAP HNF4A STAT3 HGF TAF15 HLA-A GSTM1 FUS GPM6A SYK HEY1 HAUS2 FRAS1 HLA-DRB1 STYX FOXP1 SS18 GABRP GSTA1 GNAS STRBP HRAS FOXL2 HLA-B GSK3B GMEB1 SRC HLA-C STARD4 GNAQ SUCLG1
Column: Table_1.docx-0-Supplemental_Table_S1_Genecast_panel_gene_list_5
Caption: Click here for additional data file

Genes (54): JAK3 JAK1 KIF5B HSPA5 TNFRSF14 KDM5C IDH1 IARS1 KCNJ2 TERT INHBA IL7R KDM6A IRF8 KMT2A IRF6 TNFAIP3 TENT5C IGF2 JAK2 KIT TNKS KEAP1 TBX3 KDR IKZF1 TET2 IGF1R KMT2D TMEM67 ID2 KIAA1210 IDH2 ITGAL TGFBR2 IRAK1 HSPA1B TNRC18 ID3 JUN TMPRSS2 KDM5A IKBKE HYOU1 HSPA4 IPO7 KMT2C TBC1D8B INPP4B TECPR2 IRS2 TMPRSS15 TNFSF13B IRF4
Column: Table_1.docx-0-Supplemental_Table_S1_Genecast_panel_gene_list_6
Caption: Click here for additional data file

Genes (55): MOV10L1 TP53 TSC2 MLH1 MCL1 LEPR MAP3K1 TRIM24 KPNB1 LYN MAPKBP1 MAP2K1 MRPL19 TSN UBE2E3 LAMA3 TOP2B LMO1 MEN1 MAP4K5 MDM2 MIA2 TOP1 TSHR TPH1 MED19 MALT1 LONRF3 MAP3K4 TOE1 MMP16 MARK2 MED12 TRA2A MAP2K2 MAGOHB LRRC34 MDM4 MAP2K4 MAPK1 MITF LRP2 KRAS MMP3 KPNA4 MET TXNRD1 U2AF1 TYMS MPL MAPKAP1 MEIS1 MRE11 MEF2B TSC1
Column: Table_1.docx-0-Supplemental_Table_S1_Genecast_panel_gene_list_7
Caption: Click here for additional data file

Genes (55): XPC NR4A3 NF2 MTOR MTR NAB1 NOTCH1 MYADM MTF1 NBN NEO1 UBE3C UMPS MSH3 NOTCH3 ZBBX NT5C2 NKX2-1 MYCN NRAS MSH2 XPO1 XRCC1 NDUFS1 NFE2L2 WDR5 WWC3 NKAP MTHFR MYO10 NF1 NFXL1 NCOA6 MTRR UGT1A1 MYCL UPF2 NLRP7 MUTYH NR1I3 NAB2 VSIG10 NSD3 VEGFA NSD2 MSH6 NOTCH2 ULK4 NFKBIA NPM1 VHL MYD88 WT1 NSD1 MYC
Column: Table_1.docx-0-Supplemental_Table_S1_Genecast_panel_gene_list_8
Caption: Click here for additional data file

Genes (48): PIK3CA POLE PAPOLG PAQR8 PPHLN1 PPARG NUP93 ZDHHC17 ZNF805 PIK3CG PDCD1 ZNF367 PLCG2 NTRK3 PLEKHH2 PIK3R2 PMS2 PPP2R1A ZZZ3 PNO1 PAX5 PIK3R1 OTOS ZNF2 P2RY8 ZNF91 PLEKHA1 PBRM1 PDGFRB NTRK2 PREX2 PDGFB PGBD1 PRDM1 NUP85 PARP1 PDPN PIGF PDCD1LG2 PDE6C ZMYM4 ZNF711 NTRK1 PALB2 PDGFRA PIK3C2G PIK3CB POLD1
Column: Table_1.docx-0-Supplemental_Table_S1_Genecast_panel_gene_list_9
Caption: Click here for additional data file

Paper: PMC7934780
